Paper: PMC5862827
Source: Rummagene, which extracts columns of genes from supplementary tables. Genes are given as human symbols even where the study used another organism, and not in the table's order.

Column: fpls-09-00333.nxml--Cluster
Caption: Table **5**  QTL clusters simultaneously affecting TNES, TNPW, MTN, and PTN in CN18/T1208 RIL populationC1C2C3C4C5C6
Genes (5): C4A, C6, C5, C3, C2
